Source: Rummagene, which extracts columns of genes from supplementary tables. Genes are given as human symbols even where the study used another organism, and not in the table's order.

Genes (24): SMAD4 RAD50 PMS1 POLD1 BRCA1 MUTYH MSH2 APC CHEK2 MSH3 ATM MLH1 BRCA2 PMS2 MSH6 POLE DICER1 ATR CDH1 EPCAM TP53 GJB2 BUB1B NSD1
Column: fgene-11-00991.nxml--Gene
Caption: and Asian population in the 44 patients from the LLS group are summarized in **Table 1**  Variants and prediction of deleteriousness in 44 patients of LLS groupMLH1APCMSH2MSH6RAD50NSD1PMS2MUTYHTP53GJB2ATMPOLEPOLD1BRCA1BRCA2ATREPCAMMSH3PMS1SMAD4BUB1BCDH1CHEK2DICER1

Paper: PMC7466573
